Paper: PMC11222161
Source: Rummagene, which extracts columns of genes from supplementary tables. Genes are given as human symbols even where the study used another organism, and not in the table's order.

Column: 41586_2024_7526_MOESM6_ESM.xlsx-Fig_2a-Source_data_gene_expression_dynamics_in_bulk_RNA-seq
Genes (28): POU5F1 UTY NANOS3 DDX4 PRDM1 TET1 SYCP1 DNMT1 DNMT3B STRA8 NANOG PIWIL2 TET2 DNMT3L SOX17 TFAP2C DNMT3A ZGLP1 KDM5D DPPA3 GTSF1 SPATA22 SOX2 TET3 PRAME UHRF1 DAZL SYCP3

Column: 41586_2024_7526_MOESM6_ESM.xlsx-Fig_2f-Unnamed_0
Genes (6): DDX4 DAZL PRAME POU5F1 TFAP2C NANOG

Column: 41586_2024_7526_MOESM13_ESM.xlsx-Extended_Data_Fig_5a-Source_data_gene_expression_dynamics_analyses
Genes (19): PDLIM1 USP9Y TSPY2 RPS4Y1 ZFY PCDH11Y TBL1Y BAIAP2L1 SMC1B ZNF800 SLC25A31 FKBP6 REC114 MAEL RPS4Y2 TMSB4Y TDRD12 MAGEB16 EIF1AY

Column: 41586_2024_7526_MOESM13_ESM.xlsx-Extended_Data_Fig_5_b_h-Source_data_gene_expression_line_plots
Genes (6): INSR DUSP6 DMRT1 CDH5 SHC2 DUSP4

Column: 41586_2024_7526_MOESM14_ESM.xlsx-Extended_Data_Fig_6a-Source_data_expression_levels_of_key_genes_log2_normalized_read_counts_1_in_each_cluster
Genes (16): DAZL TFAP2C PRAME ZGLP1 ANHX GTSF1 FIGLA CCNA2 DDX4 SYCP3 REC8 SOX17 SYCP1 MKI67 POU5F1 NANOG

Column: 41586_2024_7526_MOESM14_ESM.xlsx-Extended_Data_Fig_6g-Source_data_PLL1_PLL2_signature_gene_expression_analyses
Genes (47): NPW TSPYL2 TUBA3D TDRD1 SMS PAX6 DDX4 DCAF4L1 LIN7B MAP7D2 P4HA2 RNASEH2B CDKN2D DERL3 ZGLP1 HOXB5 ASB9 BAZ1A TUBB2B DMRTB1 ANHX SCML2 SPINK2 DMRT1 NMU TEX15 RHOXF1 AK5 PNMA5 SAP25 YY2 TPTE SMC1B ELAVL2 LUZP4 AAMDC KLHL35 RBP4 TEX14 GCNA STRA8 ESX1 CYP26A1 DLK1 ZCWPW1 REC8 SCCPDH

Column: 41586_2024_7526_MOESM14_ESM.xlsx-Extended_Data_Fig_6g-Unnamed_7
Genes (47): CTHRC1 C1orf105 PGF PLA2G2A HOXC13 CDK6 DLX2 TXK FN1 IER3 KRT18 RHOB HAPLN1 RGS5 NRP2 HOXB6 ISL1 CGA RHOBTB3 NKX2-5 KRT19 GADD45A CD24 NOG DOK4 S100A11 DUSP6 HEY1 FEZF2 PCDH10 FCER1G MAGEB2 GATA2 HOXB9 UNC5B HOXA10 ABCG2 ENPP2 HAND1 PRCP CRHBP GATA3 TFAP2A TBX3 MSX1 WFIKKN1 MAGEA4

Column: 41586_2024_7526_MOESM16_ESM.xlsx-Extended_Data_Fig_9d-Source_data_ER_gene_expression_and_promoter_DNA_methylation_analyses; 41586_2024_7526_MOESM17_ESM.xlsx-Extended_Data_Fig_10l-Source_data_core_ER_gene_expression_analyses
Genes (33): ZNF534 ZNF492 NLRP9 ANKRD2 BRDT SPATA22 DDX43 DAZL SYCP3 KCNV2 LUZP4 ANHX USP6 DCAF4L2 GTSF1 SPESP1 PRAME PIWIL1 RBM46 IL22RA1 MAGEB1 TDRD12 C5orf47 EZHIP ZNF667 DDX4 IL12B TUSC1 ZNF736 MAGEB2 QNG1 OOEP LDOC1
